Paper: PMC8016394
Source: Rummagene, which extracts columns of genes from supplementary tables. Genes are given as human symbols even where the study used another organism, and not in the table's order.

Column: fonc-11-542063.nxml--Gene_Symbol
Caption: each candidate gene was used for relationship of prognosis. Seven genes were filtered in **Table 4**  Enrichment analysis top genes with higher abundanceMCM6NDC80POLA1MCM3CDC7PRC1TIPIN
Genes (31): CCNE2, MCM3, CDC6, CENPK, CCNA2, CDC7, MCM6, ORC6, MCM10, DSN1, PRC1, TIPIN, FBXO5, CHEK1, CDT1, DBF4, NUF2, CCNE1, CDC45, FOXM1, POLA1, RAD51, CENPH, CDK1, CENPA, BUB1B, E2F1, CENPN, CENPE, NDC80, RMI1

Column: fonc-11-542063.nxml--SYMBOL
Caption: each candidate gene was used for relationship of prognosis. Seven genes were filtered in **Table 4**  Enrichment analysis top genes with higher abundanceMCM6NDC80POLA1MCM3CDC7PRC1TIPIN
Genes (15): CENPK, POLA1, CDC7, ORC6, NDC80, TIPIN, MCM3, RMI1, DBF4, MCM6, CDK1, CCNA2, NUF2, BUB1B, PRC1

Column: fonc-11-542063.nxml--Tag
Caption: each candidate gene was used for relationship of prognosis. Seven genes were filtered in **Table 4**  Enrichment analysis top genes with higher abundanceMCM6NDC80POLA1MCM3CDC7PRC1TIPIN
Genes (7): TIPIN, MCM6, NDC80, PRC1, MCM3, CDC7, POLA1
